Paper: PMC10025957
Gene lists read by software from the paper's tables and supplementary files (Rummagene). Names were converted to human gene symbols, whatever the organism studied; row order is not kept.

Column: main.nxml--Unnamed_0
Caption: the patients’ ER status synergistically influenced the probability of achieving pCR, as detailed in **Table 4**  Significant variants in the multivariate logistic regression analysisCD72ER statusPTGDSCYTIPCCL5PAX5
Genes (28): CCL5, CCR6, CCR7, CD2, CD3D, CD69, CD72, CR2, CXCL9, CYTIP, GZMB, GZMK, IL2RB, IL2RG, IL7R, ITK, LTB, NCOR2, NKG7, PAX5, POU2AF1, PRKCB, PTGDS, SLAMF7, ST8SIA1, STAP1, TRAF3IP3, TRAT1

Column: main.nxml--Variables
Genes (5): CCL5, CD72, CYTIP, PAX5, PTGDS

Column: mmc2.xlsx-Sheet1-Brown_module
Caption: modules with z-scores <10 were deleted in the preservation test (Figures 4B and 4C). **Table S1**  Table S1. Gene lists of the gene modules based on WGCNA, related to Figure 4
Genes (265): ABI3BP, ACP5, ACSL4, ADA2, ADAM28, ADAMDEC1, ADRB2, AIF1, AIM2, ALDH1A1, ALOX5, AP1M2, APBB1IP, APOBEC3G, APOC1, ARHGEF6, ATP9A, B2M, BASP1, BCAM, BCL11A, BCL2A1, BIK, BIN2, BIRC3, BLNK, BTN3A3, C1QB, C21orf91, CACNA2D2, CCDC69, CCL18, CCL19, CCL5, CCL8, CCR1, CCR5, CCR6, CCR7, CD151, CD163, CD1C, CD2, CD28, CD3D, CD3E, CD3G, CD40LG, CD44, CD48, CD52, CD53, CD69, CD74, CD84, CD8A, CEACAM5, CELF2, CHAD, CHI3L1, CIITA, CLDN3, CLDN7, CLEC2B, CLIC2, COBL, COL4A5, CORO1A, CPVL, CRTAM, CSF2RB, CTSC, CTSS, CUEDC1, CXCL10, CXCL11, CXCL13, CXCL9, CXCR4, CYBB, CYTIP, DBN1, DBNDD1, DENND4A, DOCK10, DOK3, DPYD, ECHDC1, EHF, EPB41L3, ERAP2, ERICH1, ETS1, EVI2A, EVI2B, F12, FCGR2A, FCGR2B, FCGR3B, FCRL2, FGD2, FGL2, FGR, FKBP11, FOLR2, FPR3, FXYD3, FYB1, GBP1, GBP2, GIMAP4, GIMAP6, GPR171, GPR18, GPR183, GPRC5A, GPRC5C, GZMA, GZMB, GZMK, HCLS1, IFI16, IGK, IGSF6, IKZF1, IL12B, IL12RB1, IL18, IL21R, IL2RB, IL2RG, IL32, IL6R, IL7R, ISG20, ITGA4, ITGAL, ITGB2, ITGB4, ITK, ITM2A, JCHAIN, KCNA3, KLRB1, KLRF1, KRT19, KRT8, LAMP3, LAP3, LBH, LCP1, LCP2, LDHB, LGMN, LIPA, LSR, LTB, LY75, LY96, LYZ, MAF, MARCHF1, MBNL3, MEF2C, MFSD1, MNDA, MRC1, MS4A1, MS4A4A, MS4A6A, MSN, MYCBP2, NABP1, NCF2, NCOR2, NPL, NR2F6, ODC1, OLR1, P2RX5, P2RY10, P2RY13, PACSIN3, PCDHB3, PDK1, PECAM1, PELI1, PHACTR1, PLA1A, PLA2G7, PLAC8, PLPP2, PLS1, PLXNB1, POU2AF1, PRKCB, PRKD3, PRR15L, PRSS8, PSMB9, PTGDR, PTK6, PTPN22, PTPRC, PVRIG, PYHIN1, RAB25, RAB8B, RAC2, RASGRP1, RASSF4, RGS1, RGS13, RHOH, RIPOR2, RNASE6, SAMHD1, SAMSN1, SASH3, SATB1, SCNN1A, SEL1L3, SELL, SGK1, SKAP2, SLAMF7, SLAMF8, SLC16A7, SLC2A3, SLC4A2, SLFN12, SMCO4, SNX10, SOCS3, SPINT1, SRGN, ST6GAL1, ST8SIA4, STAMBPL1, STAT1, SYK, SYNE1, TAP1, TENT5C, TFEC, TJP3, TLR8, TNFRSF17, TNFRSF25, TNIP3, TNNT1, TOX, TPBG, TRAF3IP3, TRAT1, TSKU, TSPAN1, TTN, TXNIP, TYROBP, VCAM1, VNN1, VNN2, WIPF1, ZEB2

Column: mmc2.xlsx-Sheet1-Blue_module
Caption: modules with z-scores <10 were deleted in the preservation test (Figures 4B and 4C). **Table S1**  Table S1. Gene lists of the gene modules based on WGCNA, related to Figure 4
Genes (313): A2M, ACKR3, ACTA2, ADAM12, ADAM9, ADAMTS2, ADAMTS5, ADAMTSL4, ADGRL4, ADRA2A, AEBP1, AGPAT4, AHNAK2, AKAP12, AMIGO2, ANGPTL2, ANPEP, ANTXR1, ANXA1, ANXA5, ASAP1, ASPN, BCAT1, BGN, BHLHE41, BNC2, C1QTNF3, C1S, C3, CADM1, CALD1, CAPN2, CAVIN1, CCDC88A, CCN1, CCN2, CCN4, CD55, CD59, CDC20, CDC42BPA, CDC45, CDH11, CDK6, CDKN1C, CDKN2B, CEBPD, CEMIP, CEP112, CFH, CILP, CLEC11A, CLIC4, CLIP4, CNN3, COL10A1, COL11A1, COL14A1, COL15A1, COL1A1, COL1A2, COL3A1, COL4A1, COL5A1, COL5A2, COL6A1, COL6A3, COL8A1, COL8A2, COLEC12, COMP, CPE, CRIM1, CST3, CSTB, CTSK, CTSZ, CXCL12, CXCL14, CYBRD1, DACT1, DCHS1, DCLK1, DCN, DDR2, DKK3, DPP4, DPT, DPYSL2, DPYSL3, DSE, ECM2, EDNRA, EFEMP1, EGR1, ELK3, EMP1, EPAS1, EPB41L2, EPS8, ESD, F13A1, F3, FABP5, FAP, FBLN1, FBLN2, FBLN5, FBN1, FERMT2, FGF7, FHL2, FMO1, FN1, FRZB, FZD1, FZD7, GAS1, GASK1B, GEM, GJA1, GLT8D2, GNG11, GPNMB, GREM1, GRP, GSN, HEPH, HOXB13, HOXD4, HSPG2, HTRA1, ID4, IDS, IFITM3, IGFBP3, IGFBP4, IGFBP7, IL1R1, INHBA, ITGA1, ITGB3, ITGB5, ITGBL1, JAG1, JAM2, KCTD12, KIF26B, KIRREL1, KLF9, LAMB1, LDB2, LEPROT, LGALS1, LHFPL6, LMO7, LNPEP, LOX, LOXL1, LRCH1, LRRC15, LRRC17, LRRC32, LTBP1, LUM, LXN, MAFB, MAN1A1, MARCKS, MATN3, MEGF6, MFAP4, MFAP5, MICAL2, MMP11, MMP13, MMP2, MMP3, MSR1, MXRA5, MXRA7, MXRA8, MYH11, MYL9, MYLK, MYOF, NACC2, NBL1, NID2, NNMT, NOX4, NRP1, NT5E, NTM, NUDT1, OGFRL1, OGN, OLFML3, OMD, OR2B2, PALLD, PALMD, PAM, PCDH7, PCOLCE, PDGFA, PDGFRA, PDPN, PIK3CA, PKD2, PLAGL1, PLAT, PLAU, PLOD2, PLS3, PLSCR4, PLTP, PLXDC1, PLXDC2, PMEPA1, PMP22, POSTN, PPP1R3C, PRNP, PROS1, PRSS23, PTGIS, PTN, PTPRD, PTPRG, PXDN, RAB31, RAI2, RARRES2, RBMS3, RBPMS, RGCC, RGS2, RGS4, RGS5, RHOBTB1, RIN2, RIPOR1, ROBO1, RUNX1T1, RUNX2, S100A10, S100A11, S100A4, SDC1, SDC2, SEC23A, SEPTIN11, SERPINE1, SERPINE2, SERPINF1, SERPINH1, SFRP4, SGCE, SKI, SLC1A3, SLC46A3, SLC66A3, SLIT2, SNAI2, SNX7, SPARC, SPARCL1, SPOCK1, SPON1, SPP1, SPTBN1, ST3GAL6, SULF1, SYNDIG1, TAGLN, TBX5, TCF4, TCF7L2, TEAD1, TGFB1I1, TGFBI, THBS1, THBS2, THSD7A, TIMP2, TIMP3, TMEM158, TMEM47, TNC, TNFAIP6, TNS1, TNS3, TPM2, TPST2, TRPC1, TWIST1, TWSG1, VCAN, VGLL3, VIM, VSIG4, WLS, WNT2, WWTR1, XBP1, YAP1, ZBTB20, ZEB1, ZFPM2, ZMAT3, ZNF423, ZNF532

Column: mmc2.xlsx-Sheet1-Green_module
Caption: modules with z-scores <10 were deleted in the preservation test (Figures 4B and 4C). **Table S1**  Table S1. Gene lists of the gene modules based on WGCNA, related to Figure 4
Genes (77): ABCA6, ACACB, ADH1B, ADIPOQ, AGTR1, AKR1C2, AKR1C3, AOC3, APOD, AQP1, ATP1A2, C7, CAV1, CD36, CDO1, CFD, CHL1, CHRDL1, CIDEC, CLEC1A, CRYAB, CX3CR1, EMCN, ENPP2, FABP4, FAM13C, FHL1, FMO2, G0S2, GPX3, GSTM5, GYG2, HBB, HOXA3, HOXA5, HOXA7, HSPB6, IGF1, IL33, ITGA7, ITIH5, KIT, KRT14, LEP, LIPE, LPL, MAOA, MEOX1, MEOX2, MGP, NDNF, NDRG2, NOVA1, NUDT6, OXTR, PCK1, PCOLCE2, PCSK5, PDK4, PLIN1, PPP1R1A, RBP4, SEMA3G, SFRP1, SOCS2, SOD3, SORBS1, SOX10, SRPX, STEAP4, STK32B, SYNM, TGFBR3, TMEM100, TSPAN7, VWF, WIF1

Column: mmc2.xlsx-Sheet1-Greenyellow
Caption: modules with z-scores <10 were deleted in the preservation test (Figures 4B and 4C). **Table S1**  Table S1. Gene lists of the gene modules based on WGCNA, related to Figure 4
Genes (33): ACSF2, ATP5MC1, CALCOCO2, CBX4, DLX4, ECI2, ECM1, EPN3, H2AC6, H2BC12, H2BC21, H4C8, HMGCS2, HOXB2, HOXB5, HOXB6, KAT7, LRRC59, LUC7L3, MBTD1, NME1, PCTP, PHB1, SLC1A4, SLC35B1, SNF8, SPATA20, SPOP, TOB1, UBE2Z, UTP18, XYLT2, ZNF652

Column: mmc2.xlsx-Sheet1-Magenta_module
Caption: modules with z-scores <10 were deleted in the preservation test (Figures 4B and 4C). **Table S1**  Table S1. Gene lists of the gene modules based on WGCNA, related to Figure 4
Genes (69): ADGRA3, ATP1B1, BAMBI, BANK1, BCL11B, CCL21, CD19, CD22, CD247, CD37, CD5, CD72, CD79B, CR2, CTSW, CTTN, CXCR2, CXCR3, DNASE1L3, EFNA1, GNLY, GZMH, ICOS, IDO1, IKZF3, IL18RAP, IL24, IRAG2, ITM2C, LCK, LEF1, LGALS2, LRRC1, LY9, LYL1, MAL, MAP7, MZB1, NEBL, NKG7, OCLN, PAX5, PLK2, PTGDS, PTPRCAP, PTPRF, SEMA3C, SH2D1A, SIRPG, SIT1, SLC9D1, SOX4, SPIB, ST8SIA1, STAP1, TACC2, TACSTD2, TCL1A, TFAP2A, TMEM156, TPD52L1, TUBB2A, TXK, UBASH3A, VPREB3, XCL1, ZAP70, ZBED2, ZBP1

Column: mmc2.xlsx-Sheet1-Pink_module
Caption: modules with z-scores <10 were deleted in the preservation test (Figures 4B and 4C). **Table S1**  Table S1. Gene lists of the gene modules based on WGCNA, related to Figure 4
Genes (71): ABLIM3, ACADSB, ADIRF, ANXA9, AREG, C1orf21, C3orf52, C5AR2, CA12, CELSR1, CLDN8, CLSTN2, CRABP2, CYP2B6, DACH1, DCPH1, DKK1, ELOVL2, ERBB4, ESR1, EVL, EXOC2, FRS2, GATA3, GFRA1, GRIK3, HEBP1, IGF1R, IL6ST, IRS1, LPAR3, LRP2, LRP8, MAOB, MRPS30, MRTFB, MYB, NAT1, NPY1R, OPN3, PARD6B, PDZK1, PGR, PLAAT3, PMAIP1, PSAT1, PSD3, RET, RETREG1, RMND1, SCCPDH, SCUBE2, SELENBP1, SERPINA3, SIAH2, SIX1, SLC39A6, SOX11, SRD5A1, STC2, SUSD4, SYT1, SYTL2, TBC1D9, TBX3, TDRD1, TESMIN, TFF1, TFF3, THSD4, TRPS1

Column: mmc2.xlsx-Sheet1-Red_module
Caption: modules with z-scores <10 were deleted in the preservation test (Figures 4B and 4C). **Table S1**  Table S1. Gene lists of the gene modules based on WGCNA, related to Figure 4
Genes (78): APOBEC3B, ASPM, ATAD2, AURKA, BIRC5, BLTP2, C17orf75, CCN5, CCNB1, CCNE2, CDCA3, CDT1, CENPE, CENPF, CEP55, CKS2, CNIH4, COL6A2, COX6C, COX7A1, DEPDC1, DHTKD1, DIAPH3, DLGAP5, DTL, E2F8, ESRP1, EZH2, FCGRT, FOXM1, GGH, GINS1, GINS2, GMNN, GSTM2, H2AC8, H2AZ1, H2BC12L, H2BC5, H2BC6, H2BC9, H3C2, H3C8, HELLS, HMGA1, HMGB2, HMGB3, HPRT1, HSPB2, JPT1, KIF11, KIF14, KIF20A, KNL1, LMOD1, MAD2L1, MCM10, MME, MRPL58, MRPS28, NDC80, NEK2, NLK, NUSAP1, PBK, PRC1, RAD51AP1, RPL39L, RRM2, SPAG5, SPDL1, SUV39H2, TET3, TIE1, TMEM97, TOP2A, ZNF165, ZWINT

Column: mmc2.xlsx-Sheet1-Tan_module
Caption: modules with z-scores <10 were deleted in the preservation test (Figures 4B and 4C). **Table S1**  Table S1. Gene lists of the gene modules based on WGCNA, related to Figure 4
Genes (31): BST2, DDX60, HERC5, HERC6, IFI27, IFI44, IFI44L, IFI6, IFIH1, IFIT1, IFIT2, IFIT3, IFIT5, IFITM1, IRF9, ISG15, LGALS3BP, MICB, MX1, MX2, OAS1, OAS2, OAS3, PLSCR1, PSMB8, RIGI, RSAD2, RTP4, SAMD9, TRIM22, XAF1

Column: mmc2.xlsx-Sheet1-Turquoise_module
Caption: modules with z-scores <10 were deleted in the preservation test (Figures 4B and 4C). **Table S1**  Table S1. Gene lists of the gene modules based on WGCNA, related to Figure 4
Genes (1034): AADAC, ABCA8, ABCB9, ABCC6, ABHD3, ACKR1, ACOX2, ACSL3, ACTA1, ACTG2, ACTL8, ACTR3, ADAM15, ADAMTS3, ADAMTS8, ADCY1, ADGRG6, ADGRL3, ADH1C, ADRA2C, ADRB1, AFF3, AFG3L2, AFP, AHR, AHSG, AICDA, AKR1C1, ALAS2, ALB, ALCAM, ALDH3A1, ALDH3B2, ALDH5A1, ALDOA, ALLC, AMPH, ANGPTL4, ANGPTL8, ANK2, ANKRD36B, ANO1, ANO3, ANXA4, AOC1, AOX1, AP1S2, APOA2, APOF, APOH, APOLD1, APPBP2, AQP4, AQP9, ARHGAP6, ARL4A, ARL8B, ARMCX3, ARNT2, ARPC2, ARPC3, ASAH1, ASCL1, ASCL3, ASF1A, ASNS, ASPA, ASTN1, ATP2B2, ATP5IF1, ATP5PF, ATP6AP2, ATP6V1G1, ATRNL1, B3GALT2, B3GNT3, BAALC, BAZ1A, BBS7, BBS9, BCAS4, BCHE, BCL2, BCL6, BEX1, BEX4, BMP2, BMP2K, BMP3, BMPR1B, BMX, BNC1, BNIP3, BPY2, BRDT, BRINP1, BTG1, C11orf58, C1QBP, C1orf56, C6, CA6, CA9, CACNA1B, CACNA1H, CACNB4, CACNG1, CACNG2, CACNG4, CADPS2, CALML3, CAMK2A, CAMP, CAMTA1, CAPN6, CAPN7, CAPZA2, CAVIN2, CBLC, CBLIF, CBR3, CBX1, CBX2, CCDC170, CCDC198, CCDC47, CCL11, CCL13, CCL16, CCL20, CCL7, CCN3, CCNC, CCNG1, CCT2, CCT3, CCT8, CD207, CD2AP, CD47, CD9, CDH1, CDH12, CDH18, CDH19, CDH2, CDH22, CDK18, CDK2AP1, CDR2L, CEACAM7, CEACAM8, CEP131, CERS4, CETN2, CETN3, CFAP46, CFB, CFDP1, CHGB, CHI3L2, CHIT1, CHML, CHMP2B, CHODL, CHORDC1, CHRD, CHRNA4, CIDEA, CIRBP, CITED1, CITED2, CKB, CLC, CLDN10, CLDN11, CLDN6, CLIC3, CLNS1A, CLTC, CNBP, CNGA1, CNN1, COL17A1, COL7A1, COLEC11, COPE, CORIN, COX7A2, COXFA4, COXFA4L2, CPB1, CPEB3, CPLX3, CPNE3, CRCT1, CRIP2, CRISP1, CSH1, CSN1S1, CSN2, CSN3, CSPP1, CSRNP3, CST6, CTAG2, CTNNA2, CTSG, CUL3, CUX2, CX3CL1, CYP11B2, CYP26A1, CYP2A13, CYP2A7, CYP2C18, CYP39A1, CYP46A1, CYP4F8, DAD1, DBI, DCX, DDAH1, DDHD2, DDX42, DEFA5, DEK, DENND1B, DERL1, DHCR24, DHX40, DIRAS2, DKK2, DLGAP1, DLK1, DLX2, DMP1, DMXL1, DMXL2, DNAI1, DNAJB6, DNAJC12, DNAJC15, DNAJC3, DOC2A, DOCK5, DPM1, DPP6, DSC3, DSCAM, DSG1, DSG2, DSG3, DSP, DUOX2, DYNLL1, EAPP, EBAG9, EBF2, ECT2, EDEM3, EDN3, EEF1A2, EFR3A, EFS, EGFR, EHHADH, EIF1AX, EIF2AK3, EIF3H, EIF3M, EIF4EBP1, ELAVL3, ELL2, ELOC, ELOVL5, ELOVL6, EMILIN1, EMX1, ENPP1, ENY2, EPCAM, EPHA3, EPHA7, EPHB1, EPHX2, EPO, EPS15, ERAP1, ERBB2, ERC2, ERLIN2, ERO1B, ETFA, ETFB, EVPL, EXOC5, EZR, F11R, F13B, FABP3, FABP6, FAM110B, FAM110D, FAM120A, FAM149B1, FAM234B, FAM3C, FAT1, FAT2, FBXL5, FBXO3, FCER1A, FCHO1, FDFT1, FFAR2, FGF2, FGFBP1, FGFR3, FHL5, FKBP3, FLG, FMR1, FNDC11, FOXD1, FOXD3, FOXI1, FOXO3, FRAS1, FRK, FRRS1L, FSCN2, FUT8, FUT9, GABRA3, GABRA6, GABRB3, GABRG2, GABRQ, GAD1, GADD45A, GAL, GALNT14, GALNT3, GALNT7, GALR2, GAMT, GATA4, GATM, GDF10, GDF9, GFAP, GFM1, GFPT1, GFRA3, GGCT, GGT5, GH2, GIPC2, GJB5, GLRA2, GLRA3, GNA13, GNGT1, GNMT, GNPTAB, GOLIM4, GOLM1, GOLPH3, GP2, GPC5, GPD1, GPER1, GPM6A, GPM6B, GPR137B, GPR143, GPR27, GPR87, GPR88, GPRC5D, GREB1, GREM2, GRIA1, GRIA2, GRIP2, GRM5, GRPR, GSC2, GSR, GUCA2B, GYPE, GYS2, H4C9, HACD1, HAO1, HAT1, HBD, HBE1, HBQ1, HCRTR2, HDC, HES2, HIF1A, HIPK3, HKDC1, HLF, HMGCS1, HMGN3, HNF4G, HNMT, HNRNPR, HOXA10, HP, HPGD, HPX, HS3ST1, HS3ST2, HS3ST3B1, HSD11B1, HSD17B4, HSD3B1, HSPA13, HSPB7, HSPB8, HTR2C, HTR3B, IARS2, ID1, ID2, IDH2, IFNA10, IFNA21, IFNGR1, IFT74, IGF2BP2, IGFBP1, IGFBP2, IGSF1, IKZF2, IL11, IL1R2, IL20RA, IL26, IL7, IMPG2, INA, IQGAP2, IRX4, ISYNA1, ITGA3, ITGA6, ITGB8, ITPR1, ITPRID2, IVL, JPT2, KARS1, KAZALD1, KCNA2, KCNB1, KCNC3, KCNE5, KCNF1, KCNG1, KCNJ16, KCNK12, KCNK15, KCNMB2, KCTD3, KDM4B, KERA, KHDRBS2, KIAA0319, KIF5C, KIFAP3, KIR2DS5, KIR3DL1, KITLG, KL, KLF10, KLHL12, KLHL2, KLK10, KLK12, KLK15, KLK5, KLK6, KLK7, KPNA2, KRT1, KRT13, KRT16, KRT2, KRT31, KRT4, KRT6B, KTN1, L1CAM, LALBA, LAMA3, LAMP2, LAPTM4B, LBR, LDHC, LGR4, LGSN, LHCGR, LHX1, LIN7C, LMO4, LPA, LRAT, LRFN4, LRRTM4, LSM5, LUZP2, LY6D, LY6E, LYPLA1, LYVE1, MACF1, MAD1L1, MAGEA10, MAGEA4, MAGEB1, MAGEB4, MAGEC2, MAGED1, MAGEL2, MAP3K1, MAP3K13, MAP4K3, MAP9, MAPT, MARCO, MARK2, MATK, MATN2, MBNL2, MCF2L2, MCUR1, MDM4, ME1, MED13, MED17, MET, METAP2, METRN, METTL8, MEX3C, MFAP2, MIA, MISP, MLC1, MLLT11, MLXIPL, MMADHC, MMD, MMP15, MMP20, MMP7, MMRN1, MOGAT2, MPPED2, MRE11, MRPL13, MRPS15, MSLN, MSMO1, MSX2, MTERF3, MTHFD2, MUC16, MUC2, MUC7, MVD, MYBL1, MYBL2, MYCN, MYF5, MYH1, MYL10, MYL12B, NAA15, NAA50, NADK, NAIP, NAMPT, NASP, NCAM2, NDFIP1, NDST4, NDUFB1, NEFH, NEK7, NELL1, NET1, NETO2, NFASC, NFE2, NFIC, NFIX, NGFR, NHERF2, NHLH1, NIBAN1, NIN, NKAIN1, NLGN4X, NLGN4Y, NMBR, NOL4, NPAS2, NPPB, NPTN, NR1H4, NR2E1, NRCAM, NRG2, NRIP1, NRXN1, NRXN3, NTRK2, NTS, NUCB2, NUP160, OAT, OBP2A, ODR4, OLFM1, OLIG2, ONECUT2, OPRK1, OPRPN, OR12D3, OR7A5, ORC1, P4HB, PABPC1, PABPC3, PADI2, PADI3, PAK3, PAMR1, PANK3, PAX9, PBX3, PCDH11X, PCDH8, PCDH9, PCDHA10, PCDHB6, PCMT1, PCMTD2, PCNA, PCNX4, PCP4, PCSK1N, PDE11A, PDE12, PDE1C, PDE5A, PDE9A, PDIA3, PDZRN3, PENK, PERP, PEX5L, PGGT1B, PGK1, PHF14, PHLDA2, PHOX2B, PHTF2, PHYH, PHYHIP, PIK3R3, PITX1, PJA2, PKP1, PKP2, PLAAT2, PLAC1, PLEC, PLEKHA5, PLEKHA6, PLEKHB1, PLEKHF2, PLP1, PLPPR3, PLXNC1, PNLIPRP2, PNMA1, PNPLA3, PNPLA4, PODXL2, POLD4, POLI, POLR2B, POLR2K, PON1, PON2, POR, POU3F3, PPA1, PPARD, PPARG, PPP2CB, PPP2R2D, PPP4R4, PPP6C, PPT1, PRAME, PRDM13, PRDX2, PRDX4, PRELID3B, PRKAR1A, PRP4K, PRR16, PRR36, PRSS2, PRSS21, PRSS3, PRSS50, PSG1, PSG2, PSG7, PSIP1, PSMA3, PSMB4, PSMC5, PSMC6, PTCH1, PTGER3, PTGES3, PTHLH, PTK2, PTPRK, PTPRN2, PTPRT, PTRH2, PTX3, PVALB, PYCR3, PYGB, PYGO1, QKI, RAB11FIP1, RAB2A, RABGAP1L, RAC3, RAD21, RAG2, RALA, RALGAPA1, RAMP1, RAN, RANBP9, RARA, RASA2, RASAL2, RASL10A, RASSF9, RBFOX1, RBM26, RBM3, RCBTB1, RCN2, RDH16, RECQL4, REEP1, RELN, REPS2, REV3L, RFC5, RHCG, RHOBTB2, RIMS1, RIT2, RLIG1, RNF11, RNF138, RNF19B, RNF6, RNFT1, ROR1, RPAP3, RPE65, RPL18, RPS6KB1, RTCA, RTN1, RUFY3, RYR1, S100B, SACK1E, SAP30, SARAF, SAT1, SCARB2, SCD, SCGN, SCN1A, SCN2B, SCN3A, SCN3B, SCNN1B, SCNN1G, SCRG1, SDCBP, SDK2, SEC24B, SEC24D, SEC63, SEH1L, SEL1L, SELENOF, SELENOP, SELENOT, SELP, SEMA6C, SEMA6D, SERINC1, SERPINA10, SERPINA5, SERPINA6, SERPINB1, SERPINB3, SERPINB4, SEZ6L, SGCG, SGPP1, SH3BP1, SHANK2, SI, SIM1, SIX3, SKP1, SLC12A1, SLC13A3, SLC15A1, SLC15A3, SLC16A4, SLC16A5, SLC17A4, SLC19A3, SLC1A1, SLC24A2, SLC25A24, SLC25A32, SLC27A6, SLC28A1, SLC28A2, SLC30A10, SLC34A1, SLC35F5, SLC38A3, SLC39A8, SLC44A1, SLC4A4, SLC4A7, SLC5A12, SLC6A2, SLC9A6, SLCO1A2, SLN, SMC1A, SMC4, SMPDL3B, SMR3A, SMURF2, SNAP23, SNAP91, SNCG, SNX6, SOAT1, SOCS7, SOSTDC1, SOX18, SOX21, SP3, SPAG1, SPAG4, SPAG6, SPATA31C2, SPCS1, SPINK1, SPINK2, SPINT2, SPMAP2, SPO11, SPRR3, SPTBN2, SPTSSA, SPX, SQLE, SRD5A3, SRP9, SRPK3, SSR1, SSTR1, SSX3, ST3GAL1, ST6GALNAC5, STARD3, STK26, STK3, STUM, STX11, STXBP6, SUGCT, SULT2A1, SULT4A1, SYNPO2L, TAF13, TAT, TBCA, TBX1, TCAF1, TCEAL2, TCEAL4, TCHH, TDP2, TDRD12, TENM1, TESC, TF, TFCP2L1, TFDP3, TFRC, TGFA, TGFBR1, TH, TIMM17A, TIMP4, TLL2, TLR7, TLX3, TM7SF2, TMCO1, TMEM106B, TMEM121, TMEM123, TMEM144, TMEM209, TMEM40, TMEM70, TMPRSS4, TMX1, TNFRSF10B, TNFSF11, TNFSF18, TNMD, TNNI2, TOMM20, TOP2B, TOP6BL, TP63, TPD52, TPPP3, TREM1, TRH, TRHDE, TRIB1, TRIL, TRIM29, TRIM36, TRIM37, TRIM58, TRIP6, TRMT9B, TRO, TSC22D1, TSHZ2, TSPAN6, TSPYL1, TTC22, TVP23B, TXN, TXNL1, UAP1, UBA2, UBA6, UBE2B, UBL3, UCHL3, UGCG, UGT2B17, UGT8, ULBP2, UNC119, UNC5C, UQCR11, USO1, USP4, USP9Y, UTRN, UXS1, VAMP8, VGLL1, VWA1, WASF1, WDR18, WEE1, WFDC2, WNT1, WNT4, WNT6, WNT7B, WSB2, WWP1, XDH, XPO1, XPOT, YES1, YY1, ZBTB16, ZBTB44, ZFAND5, ZFHX3, ZFP69B, ZIC1, ZKSCAN7, ZMIZ1, ZNF135, ZNF217, ZNF292, ZNF329, ZNF432, ZNF440, ZNF83, ZSCAN16

Column: mmc2.xlsx-Sheet1-Yellow_module
Caption: modules with z-scores <10 were deleted in the preservation test (Figures 4B and 4C). **Table S1**  Table S1. Gene lists of the gene modules based on WGCNA, related to Figure 4
Genes (83): ACAA2, ADAM30, APC, ATP1B4, ATP5F1E, ATP5MG, ATP5PO, ATXN2L, BRINP2, CBARP, COX6B1, CTSD, CYP3A5, DGKB, DMRT1, DSTN, EFNA2, EID1, EIF3A, EIF3L, EIF5B, FOLR1, FOXJ1, GNAS, HAUS6, HINT1, HSP90AB1, HSPA4L, HSPA5, HSPA6, HSPB1, M6PR, MAGEA11, MBL2, MED16, MIS18BP1, MPHOSPH8, MYC, MYL6, NRBF2, NTAN1, OSGIN2, PAGE4, PCDHB8, PFN1, PHF20, POU4F1, PPIB, PRRC2C, PTMS, RNF130, RPL10A, RPL14, RPL15, RPL24, RPL27, RPL30, RPL35, RPL36AL, RPLP1, RPLP2, RPS11, RPS12, RPS14, RPS15, RPS15A, RPS23, SAC3D1, SAMM50, SKIL, SLC17A6, SLC1A2, SLC27A2, SMARCE1, ST8SIA3, TMEM230, TMEM258, TMOD3, TMSB4X, TPM1, TUBA1A, YBX1, YIPF3
